Paper: PMC7480058
Gene lists read by software from the paper's tables and supplementary files (Rummagene). Names were converted to human gene symbols, whatever the organism studied; row order is not kept.

Column: 95058-2020.08.29.20182899-10.xlsx-1ModuleKeyDrivers-Key_Driver_KD_gene_symbol
Caption: into the molecular biology at play within our network, that are described in the **Supplementary Note**
Genes (155): SOCS3, RPS19, RPL19, PPP1R12A, TRIM25, DOK3, ATP11B, ITPR3, RPL10A, BCL11B, RPL27A, CYTH4, PRSS23, SLC37A3, LITAF, RPL5, TGFBR3, CD6, TBX21, DYSF, CCDC88C, IFIT2, ANXA3, LYN, CAMK4, RASGRP1, NFATC2, SOS2, S100A9, RUNX3, ITK, MYBL1, SBF1, NLRC4, LIMK2, PRF1, RPL35A, PAK2, MATK, RPS7, RPL34, NOP58, ITGA2B, ZNF644, RPS27A, IFIT3, SMC3, RPS6, PPIA, GBP1, EIF3I, SDCBP, SH2D1B, TSEN34, TLR8, TLR1, HSPA9, SSH2, RPL4, MYL12A, LMNB1, RPL10, RNF213, RNF149, NUP210, PLXNC1, RPS14, LCK, GK, ESYT1, RORA, PGD, RAN, TMSB10, HCK, KLRD1, RPL13A, BMX, RPL3, BUD23, SAMD3, WDFY3, NPM1, SACS, HSP90AA1, HERC5, ABCD2, MT-ND5, RPS3, APOL6, MXD1, MAPK14, ARHGAP26, AQP9, UFM1, DDX21, RPL24, PPP1R3B, ACSL1, PSMB6, IL17RA, RALB, S1PR5, RPL37A, NLRC3, GZMA, STAT1, SLC6A6, C5AR1, RPS27, RPL36, NABP1, PYHIN1, OSM, RPS10, SP110, TNFSF10, FLNA, NIBAN1, RPL7, SP3, SORL1, PARP9, ILF2, RPL35, NAMPT, PFKFB3, RPL27, EVL, CXCR1, CD28, TLR5, RPL6, CAPZA1, RPS8, ZAP70, PRRC2B, EPRS1, SRPK1, THEMIS, BMS1, ZC3H15, SNX10, MCM3, GCA, USP5, GYG1, IFI44L, EEF1D, TCOF1, PGS1, DYRK2, PYGL, ZFYVE16, PLCG1

Column: 95058-2020.08.29.20182899-10.xlsx-1ModuleKeyDrivers-KD_Ensembl_gene
Caption: into the molecular biology at play within our network, that are described in the **Supplementary Note**
Genes (151): TCOF1, IFI44L, ITGA2B, TGFBR3, ILF2, SOS2, ZC3H15, PYGL, ACSL1, RPL19, TLR5, SOCS3, SH2D1B, PRSS23, RPS7, TRIM25, RNF213, PSMB6, IFIT3, IFIT2, EVL, ESYT1, RAN, CCDC88C, ANXA3, CD6, APOL6, SNX10, RPS10, ARHGAP26, RPL10A, USP5, RPL4, RPL6, TNFSF10, TSEN34, HSP90AA1, CYTH4, GCA, MYL12A, RPL35A, DYSF, NOP58, LYN, RPL27A, SP3, SLC37A3, PFKFB3, SRPK1, SBF1, AQP9, EEF1D, DOK3, NPM1, LITAF, CAMK4, NLRC3, RUNX3, PLXNC1, TMSB10, RPL27, PARP9, PGS1, BMX, CXCR1, NUP210, RPL24, TLR1, HSPA9, BCL11B, EIF3I, IL17RA, STAT1, MATK, CAPZA1, SORL1, LIMK2, PAK2, RPS6, S1PR5, RALB, THEMIS, RPS27A, RPS27, ZAP70, ATP11B, SDCBP, GK, SMC3, PPP1R3B, C5AR1, BMS1, NABP1, HCK, CD28, NFATC2, ITK, RPS3, ZNF644, GYG1, MCM3, WDFY3, RPL3, HERC5, RPL7, OSM, RNF149, NAMPT, ITPR3, RPL36, DYRK2, PRF1, SAMD3, RPL5, PPP1R12A, MXD1, TLR8, SSH2, S100A9, RPL10, PPIA, DDX21, GZMA, RPL13A, PYHIN1, LCK, RPL35, SP110, TBX21, FLNA, MAPK14, RPL34, MYBL1, RPS19, C1orf21, LMNB1, RASGRP1, RPL37A, ABCD2, NLRC4, GBP1, PLCG1, RORA, ZFYVE16, KLRD1, RPS8, PGD, SACS, UFM1, SLC6A6, RPS14

Column: 95058-2020.08.29.20182899-10.xlsx-1ModuleKeyDrivers-Target_gene_symbol_that_KD_acts_upon
Caption: into the molecular biology at play within our network, that are described in the **Supplementary Note**
Genes (1246): CCNG1, CD2, ADAM22, NSUN7, SLC25A40, SFR1, HOPX, RAVER1, BCKDHB, ZFYVE16, MRPL11, CTDP1, POLB, USP5, ZNF74, PTP4A1, VAV1, ARHGAP26, RBM43, GMIP, NDUFB7, HS3ST3B1, ZNF830, B4GALT5, SNX9, COX7C, TRIM8, BCL2L11, WDR18, ANKRD13A, BLZF1, SP110, HPSE, GRWD1, SET, MGAM, DDAH2, SLC9D1, AP5B1, LCMT2, TMEM109, RIGI, SNX18, SIGIRR, REXO4, PPP1R3D, BMX, FCGR1A, TP53, SAMD3, ACSL4, ZNF518A, IL2RB, CD8A, PXK, SOCS3, RALGAPA2, PFKL, MAF, IFFO2, C2CD2, SERPINA1, PCSK6, ADAM9, IGBP1, FLNA, RPS28, NOL6, CMTM1, ZAP70, ALDH1A2, STXBP5, TTC16, MT-ND4, PTTG1IP, PTGDR, SELPLG, TSPAN33, EHD1, NKRF, NDUFS3, MPZ, RPS16, IFIT5, F5, ZMYND19, ATP5IF1, SLC38A2, UBASH3A, AQP9, STX7, CGAS, ACTR3, CRYGS, NUCLEOLIN, ZDHHC24, LCP1, APEX1, ADA, RAB27A, AARS2, SERPINB1, MTF1, PLXNC1, ITPR3, SIPA1L2, SYTL2, ICOS, HORMAD1, ANKRD52, NUMA1, NEDD4, JKAMP, SPOCK2, TMSB10, SAP30L, CEP78, CEACAM1, SHKBP1, AGFG1, FAR1, PTEN, RPL3, KLRK1, CYTH4, NABP1, MYD88, BCL6, RAB20, COX4I1, C1QBP, MSL3, OSTM1, IL1R2, SYNE1, OSBPL11, RPS3, KIAA0040, IFIT3, CD63, KLRF1, SKAP1, DLG3, IFITM3, CXCR2, UBE2J1, FNDC3B, DIP2C, C1RL, CD28, PPP5C, IRAK3, GLOD4, UPP1, CARD11, FCRL6, TIPARP, EXOSC4, TMC6, PLIN5, MRPS22, WSB2, CXCR6, MBNL2, POR, GNB1L, DUSP2, ST6GALNAC3, PLIN4, SLC25A42, YDJC, CD82, ALG5, GRB10, GDF11, TCF7L2, TMEM120A, CSNK1D, MED24, NDUFS6, BCL9L, MRPS23, UBE2R2, AKAP1, LAPTM4A, SLC5A3, ZNF316, PPM1G, DPH3, JAK3, MTIF2, CHSY1, DPP7, LPGAT1, MRPL14, ATP11A, SPON2, IFIT1, C5AR1, LACTB, NCSTN, ZNF337, PHPT1, XAF1, ZNF345, SSH2, KLHDC4, THEMIS2, GEN1, ZNF570, BAZ2B, HK3, GNL3, ANKDD1A, AP1B1, ZNF783, S1PR5, DGKZ, PIP5K1C, GTF3A, MARK2, OSCAR, TAF6L, RBPJ, ZC3H15, THOC5, TREML1, STAMBPL1, ZNF517, CD6, PADI2, GLRX, TBCB, TRAF5, RIPOR2, FBXO31, HNRNPA1, AGMAT, UGCG, TREML2, PRF1, LRG1, ZNF354A, SEC11C, PRSS23, TNFSF14, GK, PHRF1, CR1, ZNF555, TP53I11, DVL2, ATP5MC1, ST6GAL1, FBXO44, SLC12A6, STAT3, RNF146, ARL8A, APOL2, GPRIN3, SLA, KCNJ2, CHMP2B, IRAK2, PARVB, IFIT2, RASGRP1, RABL6, PYGB, B3GALNT2, TUBA1A, PELI3, DOCK10, GFI1, TRIM66, DBP, ATXN1, RTL6, UTP14A, DHRS13, TRIM69, PHF21A, COX6C, OAS3, RAB43, INTS1, RALB, SULT1B1, IL18RAP, PARP14, VARS1, ZC3H12D, PPP4R2, ISG15, ETV6, MTX1, FBXO32, IBTK, IL7R, ZNF786, DYRK2, CYRIB, IMP3, SDR39U1, LRRC34, RGL4, EXOC6, CNN2, RPS10, SECTM1, RPL35, PLAC8, RNF144B, KCNJ15, ESYT1, ACADSB, BAZ1A, DYSF, PPP1R3B, POM121, TOPORS, ERBB2, EXOG, DTYMK, SRPRB, S100A11, OSM, TOMM22, SCFD1, ASPH, ZNF426, ZBP1, PLP2, CLEC2B, CLEC4A, CPD, NCOR2, LMAN1, EIF4E3, MRPL27, KLF7, PIWIL4, IL4R, KLRG1, CLEC4D, CBR1, WDR5B, KARS1, ZNF845, SLPI, GIMAP7, CAAP1, SKA2, DENND10, GRAMD1A, ANKS3, SNX10, FOXN2, RPL13, EMG1, H3-3B, DOK3, CPSF1, DRAM1, TSEN15, OAS1, TAFA2, CD96, P2RY10, PPA1, SLC4A4, ZNF281, MRPS24, RTN4, DCAF4, SLC38A1, PJA1, CC2D2B, CD55, NDUFS5, ING5, METTL25, ETS1, METAP2, SFXN1, ABTB3, MT-ND4L, GOT1, LPIN1, MRPS34, GZMM, PPP1R12A, LPCAT2, IVNS1ABP, ARID5A, TMEM214, METTL16, MDN1, GZMK, FCGR2C, LCK, IFITM2, TG, DDX21, MAK16, LAS1L, SPI1, ORC4, SYNE2, MIDN, THBS1, GLIPR2, BTBD2, SLC27A4, ITGAX, TMEM140, CLSTN1, CLIP2, SMC3, VNN2, ARFIP1, DDX54, SLC16A3, ZNF124, CTDSPL, NAF1, APC, SPTAN1, MT-ND1, OS9, PASK, PRPF31, IRF9, RPS18, MCM3, ANXA3, GZMH, IFNAR1, PTGS1, SLFN5, RERE, CCDC25, PRPS1, CSF3R, EGLN1, BST1, MAGEH1, RASSF7, GCA, PSMB6, SLC2A3, CCT4, CKLF, HPGD, COMMD4, ZNF254, NMI, BCL7C, FAM53C, GBP4, MUTYH, ZNF585B, RAB24, DPP9, MRTO4, TNPO2, AKIRIN2, RSL1D1, MRPS15, TREM1, TAP2, TET2, ITGAM, VDAC3, TTC39C, SREK1IP1, EMB, TGFBR3, ABHD14B, TNFSF13B, AHCY, TNFAIP6, NUMB, ZNF419, MICALL1, GGT1, SAMD8, LRPAP1, SLC6A6, MINK1, ECE1, LSM5, TTC22, IRF2BPL, MAPK3, INO80E, PLOD3, SORL1, CREB5, KIF1B, GPR160, ARHGAP6, UFL1, TMEM165, NT5C2, LIMA1, EVI2B, NDUFB10, DHRS9, TMEM229B, SPN, EOMES, MRPL9, NUP188, SLC38A12, POLRMT, MANF, BAD, ARMC1, INTS5, TBC1D14, EID1, SLC25A1, B3GNT5, IRS2, COQ6, PRKCH, UCKL1, ZNF256, ZCCHC2, CD164, RPS2, CYB561, TLR8, PAQR8, ZFP36L1, MRPS35, BMS1, RABEP2, GNLY, RPL10, TOMM20, PDRG1, EXT1, ZNF230, RPL27, MT-ND2, FUT7, RPL5, CARD6, PPIL4, BCOR, CKAP4, SCARF1, EBLN2, CAMKK2, SELENOW, TESPA1, NLRC5, MT-CO2, PPP2R2B, MRPS6, CSAD, IFI44, PDLIM1, CFLAR, VASP, APOBR, ITGB3, SLC12A9, GNG5, PIGO, ADM, SIGMAR1, RBMX2, NFKBIA, SSBP1, PTPRCAP, DOLPP1, PATZ1, SESTD1, CACNA1E, CNNM3, TDRD9, IL12RB1, PIK3CD, UBA3, ATP6V1C1, PTPN23, VAMP3, CCPG1, THYN1, MRPS33, RPS4X, PJA2, OMG, ZNF33B, OSBPL7, SMARCB1, MT-CYB, LILRA6, STAT5A, XRCC4, CCND2, CEP19, SLC15A4, ZXDA, TRIM25, LILRA5, MAP4K1, DGCR6L, HIVEP3, RAB18, PLEKHF1, LY6E, UBXN2B, YIF1A, MTMR6, ZNF429, PRPF18, STAT1, BACH1, RAB11FIP3, PNPO, RIOK1, POLR1E, DDX1, HTATSF1, WDFY3, HLCS, PYHIN1, PLA2G6, RARG, MT-ATP6, ZNF343, NLRC4, EIF3I, TOMM7, FTSJ1, SMAD3, ZC3H7B, BASP1, MXD3, DENND2D, VSIG1, TPST2, CD8B, VCPIP1, HCLS1, HMGB1, ADARB1, PPIL1, GZMA, TATDN3, SCAMP1, VNN1, TOMM40, ACAP3, RPL15, FHIP2B, NKG7, ABCF1, RIPK3, MYBL1, BTN3A1, MMP25, N4BP1, POU5F2, RPLP0, WASHC4, S100A8, STAT5B, IL15, FCGR3B, SLC49A4, RPSA, APMAP, TMEM141, ACVR1B, TNFSF10, CD160, USB1, TRAF1, JAKMIP1, CCR1, TAB1, P2RY13, FBL, RPL19, UTP3, ZNF605, DDX18, NAIP, CREB3L4, SQOR, ACTL6A, UGDH, RAN, JAG1, CNIH4, RPL29, MZT2B, POMGNT1, MATK, GZMB, ASNSD1, FASLG, RPLP2, GYG1, COQ4, ACER3, EDC4, EVL, BCL2A1, ARPC5, TNFRSF25, LRIG1, ANTXR2, SBNO2, TIMM17B, RPS3A, CACUL1, TCOF1, TLR4, NAA10, SLC2A4RG, MEF2A, TDRKH, VAPA, MSRB1, CCHCR1, PIK3CA, HYOU1, ACSL1, CTBS, AP3D1, GALNT14, PFKFB3, SRPK1, GK5, RPL23, CD5, TMEM50B, DSC2, CD3E, NTNG2, KLRD1, ZC3H12B, LILRB3, PLSCR1, LYRM2, SELP, HSPA8, DIP2B, MDH1, SSH1, THBD, DDB2, PROK2, CAD, AIM2, TLR5, RAP2C, FCGR2A, RPL36, RRP1, PTPRM, RPL7, ZYX, IL10RB, RBCK1, SEC61B, FN3KRP, IL21R, SLC37A3, FLOT1, TRAT1, TYW3, POLR3D, S100A9, NAA30, RFX2, ZNF831, DUSP18, TBX21, CEBPB, CYCS, SLAMF1, MX2, ZMPSTE24, ABHD3, TNFRSF12A, DGCR8, RAB2A, PFKFB2, KREMEN1, TSHZ1, FHIP2A, CD274, WDR36, SIGLEC9, PIEZO1, LAX1, CLIC1, DISC1, RPL37A, PHTF1, PLRG1, GIMAP4, ALKBH7, ZNF329, PGM1, SLC51A, RPS8, NLE1, LCLAT1, IFI35, KIF5C, BNIP2, NOP53, CCNG2, ZNF549, RPL22, STEAP4, CHCHD2, UFSP2, COX17, FPR2, CYP1B1, PML, MSRA, IDI1, GLT1D1, PFKP, NFIL3, ICAM1, IL1R1, MATR3, ABI2, HSD17B10, S1PR1, FRAT2, COA3, RPL8, ZNF181, COP1, CAPZA1, AGFG2, GPR27, ITK, YJU2, FAR2, MRPL10, CRIM1, SMAP2, CCDC85B, LMNB1, GOLM2, GTPBP10, CRIP1, RAB33B, DDX10, RPL6, SH3PXD2A, SAMD9L, ADH5, THEMIS, PHF20L1, IL32, ZNF227, NOC2L, ETS2, BRF1, SVIL, LITAF, ATP5PD, WSB1, ZNF324B, SIGLEC10, BCLAF1, PSMD14, MGAT4A, IFI44L, MKNK1, TMEM127, SLAMF6, LTV1, ATF6, EBP, MAPK14, ST3GAL4, ZNHIT6, USP28, HIP1, IL17RA, MCTP2, RPL4, ATP13A1, GOLT1B, ACAP2, CABIN1, CDC42EP3, UBE2D1, NCALD, SMPD4, FYCO1, MEA1, ALPL, NFATC2, TTC32, CSF2RB, KLHL2, ADAR, ROCK1, RRP1B, RHOG, PLCXD2, XRCC1, CD3G, MYO1C, CDC123, MRPL24, RNF125, ABCB1, RPL18, RUNX3, RHOH, FN1, EPSTI1, PCSK7, KCNAB2, ATP13A2, DYNLT1, CPQ, RPL11, PHAX, BIN1, ACOT9, CMTM5, GBP2, PAK2, NECAB1, TMEM70, MRPL47, PLB1, DNAJC8, PHB1, RPS20, DHX37, SAMSN1, PSTPIP2, RELB, ERCC6L, NEDD8, SH3GLB1, CACTIN, SLC11A1, GNRH1, THOP1, FGR, EPRS1, LYN, PITPNM1, EIF2AK2, NUP62, RPS23, TLE5, U2SURP, APOL1, FAHD2A, TRIM21, URGCP, ITM2B, ARRDC4, ZMYND11, EEF1D, TAP1, SLC25A15, QTRT1, TBL3, FCER1G, FPR1, PDZD8, RARA, FNIP1, CRELD1, RBM47, HAUS4, RPS6KA1, RPS21, SMPDL3A, MXD1, ARL4C, CAMLG, S100A12, PLIN3, CD3D, SMG9, IGSF8, URI1, RACGAP1, MCTP1, BATF, RPS5, ERLIN1, PTCH1, EIF3H, RHNO1, FAU, EIF3E, SDCBP, ALDH18A1, HCAR2, SRSF3, SP3, CLU, ALPK1, TSHZ3, HIF1A, NIBAN1, IKZF2, CHURC1, IQSEC1, TIMELESS, TTC9, CAB39, RNF213, BST2, STX11, MRPL28, KLF8, RANBP1, HYAL2, GPATCH4, IFI27L2, TRAPPC6A, DCUN1D3, ERP29, ARPC5L, BLTP3B, TRIB1, PTPN18, HACL2, SKIL, TMCO4, ZNF117, CSRNP1, N4BP2, THRA, METTL2A, DPY19L3, SCAMP3, BCL3, MT-CO3, ZNF510, PSMB10, RPL14, RPL26, PARP1, GALNT3, PTPN22, TRIM32, B3GAT3, FPGT, HEG1, ZNF267, ZDHHC8, FAM20A, ZNF438, PRKCD, ST3GAL2, APOL6, MRPS14, SLFN12L, CCT6A, CST7, APBB1, RBM14, GNS, PGD, EEF1A1, SLC25A44, GBP3, HSPA9, NPM3, VPS8, DHRS12, SEMA4A, DTX3L, IFI6, MDFIC, MRPS12, RPL7A, PIK3AP1, RNFT1, LY96, IGF1R, PPP2R5D, SMARCA4, PARP9, ILF2, FOSL2, LIN7A, NIP7, RNF24, CDC25B, TBKBP1, IER2, PFN2, MT-ND3, POFUT4, NUCKS1, RNF149, PYGL, RPL18A, TIGIT, SLC16A6, IL1RN, POLR2L, FYB1, AMPD3, DHRS7, MANSC1, TRIM28, STAT2, ABCC2, SLCO4C1, FLOT2, PDZD4, DPP3, RANGAP1, SNED1, MX1, CD58, IL1B, GNAI3, ZNF286A, LYRM7, CD300LF, CASP8, MT-CO1, TBC1D9B, PACSIN2, SIRPA, WDR54, DNAJC1, MED15, RRP9, SRSF7, SPAST, DSE, UFC1, PTPRC, OPLAH, OASL, EIF3M, TRRAP, SLC5A6, MGLL, FCAR, KLRB1, RPL36AL, RBM42, ALOX5, MCL1, FUS, CDIP1, HYCC2, MRPL17, CNEP1R1, ABCC3, MOV10, SRP72, TMEM147, DDX60, HHEX, SLCO3A1, CASP5, OAS2, FRAT1, ATP11B, HRH2, RRS1, POLE, SCO2, RGS12, TLR1, TIMM13, PRDM15, MMP9, DGAT2, POLR2J, HCK, TECPR2, RPS19, STK3, PRR13, MRPS18B, KLF6, VMP1, VCL, DOCK4, CEP63, SH2D1A, PHLDB2, IFIH1, CD200R1, FFAR2, KIFC2, UCK2, RPL27A, IPMK, APP, ITGB7, TM6SF1, RPS14, ARL11, LYPLA1, TAGAP, PIM3, EIF4B, LYAR, APOBEC3G, IL1RAP, PPIA, SNW1, USP36, TDP2, TGFA, KIF21A, FLVCR2, FGFBP2, TRIM22, GBP5, ERICH1, SOS2, NFKBIZ, NAT10, NUDT21, ZSCAN22, THEM4, ARHGAP15, VPS9D1, CD247, TBC1D8

Column: 95058-2020.08.29.20182899-10.xlsx-1ModuleKeyDrivers-Target_gene_Ensembl_that_KD_acts_upon
Caption: into the molecular biology at play within our network, that are described in the **Supplementary Note**
Genes (1218): ITGAM, LYRM7, MRPS23, PTPRM, RPL19, GYG1, SLC38A12, ZSCAN22, SLC5A3, FAU, IFI44, IFITM2, APMAP, CYB561, ETS1, MRPL24, THBD, TRRAP, ZNF181, MAPK3, CD96, NOC2L, OSBPL11, DHX37, BTBD2, LAX1, EXT1, TIMELESS, PROK2, PARP1, MANSC1, IL4R, PTPN22, CLEC4A, WDR36, SDR39U1, CD247, NFKBIZ, VCL, CD2, CAD, FAR2, ZMYND11, SLC2A4RG, APOL2, IRS2, IL1R1, KIF5C, RALGAPA2, FCAR, CSRNP1, GOLT1B, CCPG1, RNF125, HLCS, UTP14A, THRA, GIMAP4, ACSL1, DPP3, STXBP5, IL21R, STAMBPL1, ZBP1, LTV1, SESTD1, APP, S100A11, ITGB3, EIF3I, RPL5, ARRDC4, LYRM2, RFX2, OSBPL7, PASK, IFI27L2, PFKL, TMC6, PPA1, IMP3, UBE2R2, ZC3H15, RIOK1, SLC9D1, DDX1, PPP5C, SBNO2, IRAK2, NECAB1, TMEM127, ZNF786, SLC6A6, SMC3, LIMA1, RPL7, TRAF5, PARP9, RPLP2, CARD6, KLF7, SLC38A2, SLC25A15, MRPS14, FLOT1, AP1B1, PLRG1, SAMD3, PHB1, ANKS3, PPM1G, KLRG1, SMARCB1, ADAM22, RBM14, RPLP0, LPGAT1, TET2, ATP6V1C1, SLC15A4, DCAF4, SOS2, HK3, APOBR, IFNAR1, ILF2, SIGLEC10, CEP63, BATF, TRIM69, MATK, ATP13A2, GNAI3, HYOU1, IL32, TREML1, RBM42, RPS14, PRF1, ARHGAP6, B4GALT5, PIK3AP1, MEA1, TRAPPC6A, DYRK2, GZMM, PHRF1, URGCP, DSC2, ZNF254, FHIP2B, ABHD3, PHF20L1, USP5, TP53I11, PML, TOMM40, AKAP1, DRAM1, CSNK1D, MINK1, ZMYND19, HTATSF1, DCUN1D3, RPL11, S100A12, YIF1A, CHURC1, ORC4, DISC1, RRS1, ZYX, KIF21A, TMEM165, RBPJ, PRPS1, DDX60, FAHD2A, IRAK3, PIK3CA, ING5, ABCC2, CNNM3, RNF146, THOC5, MSRA, ADAR, BRF1, DDX21, LY96, ZNF343, SDCBP, ZFP36L1, ALDH18A1, PRKCD, LRG1, HORMAD1, BST2, MYBL1, VCPIP1, ZNF429, FLOT2, PJA2, BCL3, RPS3, MRPS34, DOCK4, TLR5, PLIN3, RIPK3, ZNF345, COQ6, TRIM22, STAT2, HACL2, GALNT3, SRPK1, RBM47, LAPTM4A, SFXN1, IFI6, ERCC6L, SEC61B, LMAN1, GCA, DPP9, AIRIM, MRPS18B, SFR1, TREM1, UCK2, RARG, GK5, HPSE, MYO1C, BAD, ZAP70, C8orf82, SH3PXD2A, UBE2D1, GPR160, FTSJ1, RAB33B, ARPC5L, RPL23, RELB, STEAP4, RRP9, DPP7, CYTH4, PARP14, CCND2, RALB, NEDD4, SNX9, SORL1, RPS18, DSE, ZNF426, ABCB1, RNF149, RAB24, SEMA4A, UBA3, SLC12A9, SEC11C, PDZD4, CXCR2, LPCAT2, BMX, VAMP3, ZC3H7B, POLR3D, IGSF8, MRPS12, C1orf21, PDRG1, MRPS6, EEF1D, UTP3, TBCB, PHTF1, NUCKS1, ZNF517, NPM3, MTF1, NKG7, GRWD1, OAS1, PGM1, SKIL, PLA2G6, TAP2, RNF144B, ABCF1, GIMAP7, KLRD1, ACADSB, MKNK1, GK, PARVB, POLB, DPY19L3, BCL2L11, IQSEC1, APOL1, ST3GAL2, ZC3H12B, P2RY13, ACVR1B, TIMM17B, FN3KRP, TP53, ETV6, ADM, PSMB6, PFKFB2, IFI44L, BIN1, CNN2, RANBP1, NAIP, RPS3A, NDUFB10, ZNF831, GOT1, IL1RN, RPS28, BMS1, MRPS24, ZNF286A, MSRB1, ITGAX, DTYMK, MMP9, NFATC2, ZFYVE16, SAMD9L, RHOG, ZNF605, INTS1, TDRD9, TMEM147, RNFT1, APC, COX17, DHRS7, B3GALNT2, S1PR1, ADARB1, F5, TAP1, IL2RB, FBXO32, REXO4, DGCR8, CCNG2, RPL6, CDC42EP3, ZNF316, OASL, MEF2A, EBLN2, RPL26, FFAR2, PRR13, GLOD4, IER2, LAS1L, TRIM32, TSHZ3, HSD17B10, CFLAR, FLVCR2, IFIT2, MXD3, PTPN18, NCOR2, EIF3M, IVNS1ABP, RNF24, LSM5, TUBA1A, NCALD, HRH2, MX2, SAMD8, IL10RB, ZNF518A, DOLPP1, BAZ2B, ARHGAP15, TREML2, NFIL3, SRSF7, DLG3, ERBB2, CD164, CRELD1, RTN4, SERPINB1, GGT1, HIF1A, AARS2, NSUN7, CHLSN, ACAP3, VASP, NDUFB7, GNG5, SRPRB, PPP1R3D, SLC25A44, STAT3, FCGR1A, HCLS1, METAP2, MAPK14, PIEZO1, IDI1, DDX54, LILRA6, RPL13, SIGMAR1, NUMB, LIN7A, TNFSF10, ZNF74, C2CD2, MRPS33, CDC123, C1RL, MGAT4A, CD63, CRYGS, SECTM1, PRPF18, RABEP2, GZMH, ITGB7, PRSS23, MCL1, GZMA, CR1, HIP1, TTC9, UFSP2, NAT10, EIF3H, SIRPA, DOCK10, MRPS15, RPL15, OPLAH, RAB27A, ZNF267, TOMM22, VPS9D1, DYNLT1, SCO2, TMEM120A, MRPL10, PIM3, FHIP2A, ESYT1, RBCK1, CD3G, AKIRIN2, C4orf46, SNX10, METTL25, HOPX, ANXA3, PPP1R3B, AMPD3, TLR8, ANTXR2, TAGAP, TRAT1, JKAMP, ACOT9, LRRC34, PPIA, YDJC, TMEM229B, DHRS9, ST6GALNAC3, TMEM109, SELP, IGBP1, SLC12A6, UBXN2B, CAMLG, UPP1, SPOCK2, LCK, CKAP4, PHPT1, MAK16, PSTPIP2, SRSF3, DVL2, PPP1R12A, POR, TAF6L, RPL3, FNDC3B, IFIH1, ANKRD13A, B3GNT5, PLCXD2, COX6C, VAPA, APBB1, IL1RAP, OSTM1, TG, WSB2, FCER1G, CEP78, KLHL2, STAT5A, BCLAF1, TTC39C, MTX1, THEM4, OS9, ICAM1, HYCC2, FN1, RNF213, S100A9, THYN1, DGCR6L, CRIM1, SNW1, CD274, IBTK, ZNF227, MCM3, KCNJ15, TESPA1, XAF1, GNS, B3GAT3, KLRF1, EPSTI1, PRPF31, RPL18, LILRA5, SLFN5, KCNJ2, PPIL4, CPQ, ZNF510, FUT7, JAK3, SPON2, LPIN1, IL17RA, ERP29, MUTYH, POLRMT, NUP188, TIMM13, PTP4A1, PLP2, PTCH1, EDC4, SLA, PIWIL4, FNIP1, CAMKK2, RPSA, PHAX, CLEC2B, RAN, OSCAR, ATP11B, ALDH1A2, SMARCA4, SSBP1, CD300LF, CREB3L4, POLR1E, TNFRSF25, MED15, SLC38A1, RPS21, COX7C, ZNF845, SERPINA1, NCSTN, ZNF555, BTN3A1, MTMR6, SCAMP1, RPS8, GNL3, DIP2C, MRPL47, CLEC4D, CCHCR1, CSAD, RPS16, CLIC1, PLSCR1, MGAM, ZNF124, FBXO31, AP5B1, CXCR6, CD3E, NDUFS5, PSMD14, RPS5, ZNF783, EIF2AK2, DHRS13, RPL7A, BCL6, UFL1, TOMM20, ITPR3, RPS4X, ASPH, IRF2BPL, NLRC4, BLTP3B, TBKBP1, RPL8, ALOX5, CCDC25, TRIB1, TSPAN33, SMAP2, SLCO4C1, PTEN, SLC4A4, MRPL11, TATDN3, EVI2B, ALKBH7, TMEM140, IL15, MCTP2, EXOG, PTGDR, RACGAP1, ATP11A, ACER3, MDN1, IFIT1, RABL6, RAVER1, PFKFB3, USP36, VNN1, DYSF, PNPO, HCAR2, DTX3L, AGMAT, HSPA8, LY6E, NUDT21, MRTO4, ALPL, DIP2B, FRAT2, SIPA1L2, JAG1, ABCC3, RAB43, PYGB, TRIM8, TM6SF1, CBR1, MRPS22, NAA30, NMI, CHCHD2, MICALL1, PRKCH, TSEN15, DDX10, GRB10, ZNF438, RBMX2, ALPK1, FCGR2A, TDP2, MAF, XRCC4, EIF4B, TECPR2, PTGS1, RGS12, DOK3, RASGRP1, VDAC3, CD160, PAK2, DGAT2, SMPDL3A, MTIF2, VPS8, QTRT1, GFI1, BST1, ZDHHC24, MRPS35, TMSB10, CD8A, PLXNC1, SLC16A6, DGKZ, RSL1D1, TYW3, TIPARP, ABI2, SLC25A1, FCRL6, DDAH2, ATF6, GNLY, VNN2, ZNF419, FGFBP2, P2RY10, CSF2RB, ST6GAL1, TPST2, PITPNM1, SHKBP1, DENND2D, ECE1, TTC32, ITM2B, SMAD3, PSMB10, EEF1A1, POLR2J, PDZD8, MMP25, SAMSN1, N4BP1, RPL4, RAB20, COA3, ZC3H12D, DUSP18, MAGEH1, STAT5B, XRCC1, TMCO4, GTF3A, MSL3, IL12RB1, CDIP1, GDF11, FUS, HNRNPA1, APEX1, BCL2A1, FAR1, PAQR8, PPP2R2B, ARL8A, HAPSTR1, ARID5A, DBP, RHNO1, CARD11, RPL22, ZNF33B, PACSIN2, SLAMF6, CYCS, DHRS12, AGFG1, MAP4K1, ROCK1, GPRIN3, RGL4, SSH1, CPSF1, LRPAP1, C3orf18, NAA10, FRAT1, SLC25A40, FOXN2, FAM53C, RUNX3, BACH1, DDX18, MRPL14, LYAR, GMIP, SNX18, RAB18, PTPRCAP, SELPLG, ZNF830, RPS6KA1, WDR5B, GALNT14, MCTP1, U2SURP, CDC25B, ADA, SLAMF1, CC2D2B, TGFBR3, CLIP2, UBASH3A, RPL35, CTDSPL, LCLAT1, RAB11FIP3, ZNF354A, GBP3, C1QBP, SLC25A42, KREMEN1, TOPORS, FYCO1, TMEM141, HS3ST3B1, HYAL2, IFITM3, PELI3, KLRB1, ANKRD52, CACTIN, RPS10, STK3, IFFO2, S1PR5, SCAMP3, NTNG2, CAB39, ANKDD1A, MDFIC, PRDM15, TSHZ1, CD5, TDRKH, ZMPSTE24, OAS3, ITK, RPL37A, LMNB1, CREB5, CTDP1, TGFA, ATXN1, TNFSF13B, ARL11, MRPL27, MGLL, VSIG1, GRAMD1A, RRP1, RASSF7, FPR1, THBS1, TIGIT, INTS5, EGLN1, VMP1, ACTR3, PTPN23, PPP4R2, MED24, KLF6, NFKBIA, ZNHIT6, CKLF, GBP2, RRP1B, TMEM70, LCP1, NOL6, JAKMIP1, DNAJC1, GTPBP10, GPATCH4, WDR18, TBX21, TCOF1, TMEM214, CD58, LACTB, PXK, BNIP2, MARK2, UFC1, LCMT2, KLHDC4, ARPC5, RPS19, IPMK, CD6, ABTB3, LITAF, CACUL1, SLCO3A1, RBM43, MRPL9, PIK3CD, ZNF570, EMB, TRIM25, USB1, MX1, HEG1, WDFY3, ADH5, PLOD3, CEBPB, POM121, HIVEP3, RIGI, FBL, RPL36AL, RPL27A, CPD, LYPLA1, NABP1, VAV1, NT5C2, OAS2, PIGO, EHD1, OMG, TBC1D8, GLT1D1, ASNSD1, KLF8, CNEP1R1, WSB1, TCF7L2, SYTL2, IL18RAP, RPL14, NEDD8, CCDC85B, ZCCHC2, COQ4, SLPI, CCT6A, SAP30L, KCNAB2, TRIM66, POU5F2, CD8B, SIGLEC9, IL1B, STX11, SH2D1A, ALG5, HAUS4, CLU, DUSP2, URI1, SMPD4, NAF1, PLEKHF1, RPL36, SNED1, CMTM5, NDUFS3, BCL7C, IRF9, PTTG1IP, SVIL, MANF, AP3D1, TRAF1, PPP2R5D, FLNA, SCARF1, ST3GAL4, CMTM1, NKRF, SLC37A3, LILRB3, TTC16, GEN1, ACAP2, CCT4, PLB1, HCK, PCSK6, EOMES, DDB2, ZNF337, HHEX, SKA2, ICOS, UGCG, NUP62, ATP13A1, AGFG2, DNAJC8, PYHIN1, EXOSC4, SREK1IP1, CD82, AIM2, INO80E, GNB1L, CCNG1, PHF21A, FASLG, CD3D, TLR1, RHOH, ACSL4, ADAM9, WDR54, NLE1, KLRK1, PFN2, RPS23, SPTAN1, PGD, GBP5, FPGT, ISG15, PLIN4, SRP72, PFKP, SULT1B1, CCR1, SP110, EVL, RAB2A, MRPL28, APOL6, STX7, BCOR, C1orf216, PPIL1, TNFAIP6, ZNF230, MOV10, PLAC8, SIGIRR, CACNA1E, POLR2L, RPS20, IL1R2, FOSL2, PHLDB2, PIP5K1C, OSM, HSPA9, TNFSF14, MYD88, PYGL, SPN, LRIG1, THOP1, TBL3, TBC1D9B, TNFRSF12A, TRIM21, USP28, TLR4, FCGR3B, BCKDHB, ZXDA, BASP1, AQP9, TNPO2, DPH3, GLRX, SPAST, N4BP2, UBE2J1, ACTL6A, NLRC5, CEACAM1, POMGNT1, POFUT4, THEMIS, EIF3E, ARFIP1, ZNF585B, UGDH, ZNF549, BAZ1A, MBNL2, ZNF324B, SLC16A3, C5AR1, EMG1, CHSY1, NUCLEOLIN, ERICH1, COMMD4, SLC5A6, ZNF256, RANGAP1, FGR, MIDN, IFI35, COX4I1, TAB1, FBXO44, CD200R1, SLC11A1, SH3GLB1, CRIP1, CEP19, SLC51A, MPZ, METTL16, ARL4C, ARHGAP26, GZMK, CST7, NDUFS6, AHCY, IFIT3, CNIH4, GZMB, RPL18A, NUMA1, EID1, SOCS3, SLC27A4, TOMM7, ZNF329, CD28, CAAP1, PTPRC, SP3, TBC1D14, IL7R, FPR2, CHMP2B, PADI2, CASP5, PLIN5, BLZF1, SET, RPL27, PATZ1, CABIN1, CASP8, BCL9L, MXD1, CSF3R, KIAA0040, TMEM50B, SPI1, GPR27, LYN, ABHD14B, KIFC2, ARMC1, TTC22, PDLIM1, SYNE1, GNRH1, EXOC6, MZT2B, KIF1B, PCSK7, ZNF281, CTBS, RERE, GBP4, POLE, SMG9, RPL29, SLC2A3, IFIT5, FAM20A, SYNE2, SKAP1, S100A8, HPGD, C19orf38, TRIM28, METTL2A, MATR3, UCKL1, IGF1R, MDH1, RARA, IKZF2, THEMIS2, GLIPR2, RPS2, ETS2, CD55, RAP2C, RPL10, SCFD1, ERLIN1, CYP1B1, HMGB1, CLSTN1, MRPL17, ZDHHC8, EBP, NIP7, APOBEC3G, CAPZA1, SSH2, PJA1, EIF4E3, STAT1
